Paper: PMC13173903 (part 2 of 2)
Source: Rummagene, which extracts columns of genes from supplementary tables. Genes are given as human symbols even where the study used another organism, and not in the table's order.

Column: 13073_2026_1643_MOESM1_ESM.xlsx-Table_S5-Unnamed_3
Genes (272): AAK1, ABHD3, ABLIM1, ABTB2, ACACA, ADCY3, ADGRL2, ADH4, AFF1, AHCYL2, ANKMY1, ANKUB1, ANXA2, APOLD1, ARHGAP30, ARID5B, ASPH, ASPM, ASS1, ATAD2, ATP1B3, ATP2B4, B4GALT1, B4GALT5, BARD1, BCL11A, BCL2L11, BCOR, BMP5, BMPR2, BRCA2, CABLES1, CARS1, CASZ1, CBLB, CBR4, CC2D2A, CCDC138, CCDC88A, CCND1, CCNG2, CCNYL1, CD24, CDC42EP4, CDH1, CDH3, CDK6, CEBPB, CENPE, CENPF, CGAS, CHCHD6, CHKA, CHN1, CLIP2, CMIP, CMTM7, CNIH3, CNKSR3, COBLL1, CREM, CTBP2, CTDSPL, CTNNAL1, CYP1B1, DAB2IP, DAPK1, DDX5, DEPTOR, DHRS3, DIAPH3, DIPK2A, DNAJC1, DNHD1, DRC8, DSP, DZIP1, EHF, ELF5, ELOVL6, ENAH, EPHA4, ERO1B, ETV6, EXT1, EZR, FADS2, FAM117B, FAM219A, FAT1, FKBP5, FOXO3, FRMD4A, GRHL2, GSE1, GSTCD, GTF2IRD1, H2AC6, H2BC5, H4C8, HACD1, HDX, HIPK2, HIVEP1, HIVEP2, HOMER1, IDH1, IER2, IGF1R, IGF2BP3, IL12RB2, IL17RE, IL3RA, IMPA2, INTS6, INVS, IRF2, ITGA6, ITPKB, ITPKC, ITSN1, JARID2, JPH1, KCTD1, KIAA1958, KIRREL3, KIT, KLF7, KLRG2, LARP1B, LCORL, LDLR, LIMD1, LIN52, LMO4, LPAR3, LPCAT2, LRCH1, LRP11, LRP8, LRRC1, LRRC8D, LRRFIP1, LURAP1L, LYRM4, MAMDC2, MAN1A1, MAP3K21, MAP3K9, MAP4, MC3R, MEIS1, MFSD2A, MKI67, MMS22L, MPZL1, NAV1, NCOR2, NDUFAF2, NDUFAF6, NFIA, NFIB, NFIX, NIBAN2, NIPAL1, NIPAL3, NR1D2, NR2F1, NR6A1, NREP, NRG4, NUP210L, NXN, PBX1, PCLO, PCOLCE2, PDE4B, PDGFC, PDIA5, PEAK1, PELI2, PGM2L1, PIK3R1, PIK3R3, PLXDC2, PNPT1, POLR2A, POU2F1, PPARGC1B, PRAG1, PROM1, PTCH1, PTPRK, PUM3, PUS7, R3HDM1, RBL1, RBMS1, REV3L, RHOBTB3, RTN4RL1, SCARB1, SCLY, SCMH1, SEM1, SEMA3C, SEPTIN9, SERTAD2, SHB, SIK3, SIMC1, SLC10A7, SLC16A1, SLC16A10, SLC35D4, SLC38A1, SLC44A2, SLC4A7, SLC7A1, SLC7A5, SMARCA2, SNTB2, SORBS2, SOX4, SPATS2L, SPRED2, SSBP3, ST3GAL4, ST6GAL2, ST8SIA1, STAG1, STARD13, SULF2, SYNJ2, TAF3, TAF4B, TANK, TASOR2, TBC1D16, TBC1D4, TBL1X, TCF7L2, TEAD1, TEAD4, TGFA, TGFBR3, TMED3, TMEM108, TNFRSF21, TNS3, TOP2A, TPST1, TRIM2, TSC22D1, TTC39C, TUBB6, TXNRD1, UCK2, UNC13D, USP25, VSNL1, WNK2, WWC1, WWTR1, XPR1, ZFHX3, ZFP36L2, ZMIZ1, ZNF462, ZNF608, ZNRF3, ZSWIM6

Column: 13073_2026_1643_MOESM1_ESM.xlsx-Table_S5-Unnamed_5
Genes (1447): A2M, ABCA13, ABCA3, ABCA5, ABCC4, ABLIM2, ABTB3, ACACA, ACER3, ACSM3, ACSS3, ACYP2, ADAM12, ADAM22, ADAM23, ADAM32, ADAMTS12, ADAMTS16, ADAMTS17, ADAMTS19, ADAMTS3, ADAMTS6, ADAMTS9, ADAMTSL1, ADAMTSL3, ADARB1, ADCY1, ADCY2, ADCY3, ADCY9, ADD2, ADGRB3, ADGRL2, ADGRL3, ADGRV1, ADK, ADORA1, ADRA1A, AFF3, AFG1L, AFG2A, AGAP1, AGBL3, AGBL4, AGMO, AHCYL2, AHNAK2, AIG1, AK5, AKAP6, AKAP7, ALCAM, ALK, ALPK1, ANGPT1, ANGPT2, ANK2, ANK3, ANKH, ANKMY1, ANKRD30BL, ANKRD36, ANKRD36C, ANKRD44, ANKRD6, ANKRD7, ANKS1B, ANLN, ANO1, ANO2, ANO5, ANOS1, ANTXR1, AOPEP, APBA1, APBA2, APBB2, APCDD1, APCDD1L, APOLD1, ARB2A, ARHGAP10, ARHGAP11B, ARHGAP22, ARHGAP24, ARHGAP26, ARHGAP28, ARHGAP31, ARHGAP42, ARHGAP44, ARHGEF10, ARHGEF26, ARHGEF38, ARHGEF4, ARHGEF6, ARID5B, ARK2C, ARL13B, ARL15, ARMC3, ARMC9, ARMCX4, ARNT2, ARRB1, ARSB, ASAP1, ASAP2, ASAP3, ASF1B, ASPN, ASRGL1, ASS1, ASTN2, ATAD2, ATF7IP2, ATG10, ATP10A, ATP10B, ATP13A4, ATP2A3, ATP2B1, ATP2B2, ATP6V1C2, ATP8A1, ATP8B1, ATRNL1, ATXN7L1, AURKB, AUTS2, AVEN, B4GALT6, BABAM2, BACE2, BACH1, BACH2, BAHCC1, BARD1, BBOX1, BBS9, BBX, BCAR3, BCAS3, BCKDHB, BCL11A, BCL2, BCL6, BCOR, BICC1, BICD1, BICDL1, BIRC5, BLM, BLNK, BMP5, BMPR1B, BOC, BRCA1, BRCA2, BRINP3, BRIP1, BTBD9, BUB1, BUB1B, C10orf90, C12orf75, C16orf95, C1orf21, C21orf58, C3orf70, C5, C5orf46, C6orf141, C8orf34, CA1, CA12, CA3, CACHD1, CACNA1B, CACNA1C, CACNA1D, CACNA2D1, CACNA2D3, CACNB2, CADM2, CADPS, CADPS2, CALD1, CAMKMT, CAP2, CARD18, CARMIL1, CASK, CATSPERB, CAV3, CBR4, CCDC146, CCDC150, CCDC171, CCDC18, CCDC196, CCDC3, CCDC30, CCDC7, CCDC73, CCDC85A, CCND3, CCNE2, CCNF, CCSER1, CD109, CD36, CD44, CD96, CDC14B, CDC45, CDCA7, CDCP1, CDH11, CDH13, CDH19, CDH2, CDH23, CDHR3, CDK1, CDK14, CDKAL1, CDON, CDRT4, CELF2, CENPI, CENPK, CENPP, CENPU, CEP112, CEP126, CEP128, CEP290, CEP55, CERS4, CERS6, CFAP161, CFAP20DC, CFAP47, CGAS, CHI3L1, CHN1, CHODL, CHPT1, CHRM2, CHRM3, CHST11, CHST8, CHST9, CHSY1, CHSY3, CIP2A, CIT, CKAP2L, CLBA1, CLIP4, CLMB, CLMN, CLMP, CLSPN, CLVS1, CLYBL, CMSS1, CNKSR2, CNTLN, CNTN1, CNTN4, CNTN5, CNTNAP3, CNTNAP3B, CNTNAP5, COBLL1, COCH, COL14A1, COL18A1, COL21A1, COL22A1, COL23A1, COL24A1, COL25A1, COL27A1, COL4A2, COL4A5, COL5A1, COL5A2, COL6A2, COL8A1, COL9A2, COL9A3, COLGALT2, COMMD10, CP, CPA4, CPAMD8, CPLANE1, CPNE4, CPNE8, CPQ, CPVL, CRACD, CRADD, CREB3L1, CREB5, CRISPLD1, CRPPA, CRYBG1, CSMD1, CSMD2, CSRNP3, CSRP1, CTDSPL, CTNNA3, CTNND2, CTTNBP2, CUEDC1, CUX1, CYP1B1, CYP7B1, CYYR1, DAAM2, DAB1, DACH1, DACH2, DAPK2, DBF4B, DCBLD1, DCBLD2, DCDC1, DCHS2, DCLK1, DCLK2, DDAH1, DDB2, DDR2, DDX10, DDX60, DDX60L, DENND2A, DENND2B, DENND5B, DEPDC1B, DEPTOR, DEUP1, DGKH, DGKI, DHRSX, DIAPH2, DIAPH3, DIO2, DIP2C, DISC1, DLEU7, DLG2, DLGAP1, DLGAP5, DMD, DNA2, DNAAF4, DNAH11, DNAH14, DNAJC1, DNER, DNHD1, DNM3, DOCK1, DOCK10, DOCK2, DOCK3, DOCK4, DOCK5, DOCK8, DOCK9, DOK5, DOK6, DPH6, DPP10, DPP6, DPYD, DPYSL3, DRC11, DSCAM, DSE, DSG3, DST, DTL, DTNA, DTNB, DYNC1I1, DYNC2H1, DYSF, DZIP1, E2F7, ECM2, EDA, EDIL3, EEPD1, EFCAB11, EFHC2, EFNA5, EGFR, EIF4G3, ELAPOR1, ELAVL2, ELF5, ELMO1, ELN, ELOVL6, ELP4, EMID1, EML5, EML6, EMP2, ENOX1, ENOX2, ENTREP2, EPB41, EPB41L1, EPB41L3, EPHA6, EPHA7, EPHB1, ERBB4, ERC2, ERG, ERI2, ERO1A, ESCO2, ESR2, ESRRG, ETV6, EVA1C, EVL, EXO1, EXOC4, EXOC6, EXOC6B, EXT1, EYA1, EYA2, EYS, EZH2, FAAH2, FADS1, FADS2, FAF1, FAM110B, FAM111B, FAM13A, FAM178B, FAM184A, FAM20A, FAM20C, FAM227B, FAM81A, FANCA, FANCB, FANCD2, FANCI, FAR2, FARP1, FAXC, FBLN1, FBLN7, FBN2, FBXL13, FBXL17, FBXL7, FBXO17, FBXO32, FCHSD2, FDPS, FER, FGF1, FGF12, FGF13, FGFR2, FGGY, FHIT, FHOD3, FIGN, FILIP1L, FKBP5, FLRT2, FMN1, FMO4, FN1, FNDC1, FNIP2, FOLH1, FOXN3, FOXP1, FOXP2, FRAS1, FRMD3, FRMD4A, FRMD4B, FRMD5, FRMD6, FRY, FSIP2, FSTL4, FTCDNL1, FTO, FUT8, FUT9, FXYD6, GAB2, GABBR2, GABRB1, GABRB2, GABRB3, GABRG3, GABRP, GALNT10, GALNT13, GALNT14, GALNT17, GALNT18, GALNT7, GAREM1, GARNL3, GASK1A, GCNT1, GDAP1, GFOD1, GFPT2, GHR, GLCCI1, GLI2, GLI3, GLIS3, GLRA2, GLRB, GLYATL1, GLYATL2, GMDS, GNAO1, GNAQ, GNG4, GNG7, GNGT1, GOLGA8A, GPC3, GPC5, GPC6, GPD2, GPHN, GPM6A, GPM6B, GPR137B, GPR137C, GPR156, GPR158, GPR173, GPR176, GPR39, GPSM2, GRAMD1B, GRAMD2B, GRB14, GREB1L, GRHL2, GRIA4, GRIK1, GRIK2, GRIN2A, GRIN2B, GRIP1, GRK3, GRM8, GSAP, GSDMC, GSE1, GSTCD, GTF2IRD1, GTSE1, GUCY1A1, GULP1, GXYLT2, HACD1, HAPLN3, HDAC8, HDAC9, HDGFL3, HDX, HECW1, HECW2, HEG1, HELLS, HEPH, HFM1, HHAT, HIP1, HIPK2, HIVEP3, HJURP, HLCS, HMCN1, HNF4G, HPSE2, HS3ST4, HS3ST5, HS6ST2, HS6ST3, HUNK, ICA1, IFI44, IFI44L, IFNAR2, IGF1, IGF1R, IGFBP3, IGFBP5, IGFBP7, IKZF1, IKZF3, IL17RB, IL1R1, IL1RAPL1, IL1RAPL2, IL27RA, IL34, IL36R, IMMP2L, INCENP, INPP4B, INSR, INSYN2B, INVS, IQCH, IQCJ-SCHIP1, IQCM, IQGAP2, IQGAP3, IQSEC1, ISM1, ITGA2, ITGA9, ITGBL1, ITPKB, ITPR2, ITPRID1, JAK2, JAZF1, JPH1, JPH2, KALRN, KANK1, KANK4, KATNAL2, KAZN, KBTBD12, KCNB2, KCND2, KCNG3, KCNH5, KCNIP1, KCNIP4, KCNK2, KCNMA1, KCNMB2, KCNQ3, KCNQ5, KCNT2, KCTD1, KCTD8, KIAA0319, KIAA0825, KIAA1217, KIAA1328, KIAA1549L, KIAA1755, KIF11, KIF13A, KIF14, KIF15, KIF18A, KIF18B, KIF21A, KIF23, KIF26B, KIF2C, KIF4A, KIFC1, KIRREL1, KIRREL3, KIT, KITLG, KLF12, KLHL13, KLHL29, KLRG2, KNL1, KNSTRN, KSR2, L3MBTL3, L3MBTL4, LAMA1, LAMA2, LAMA3, LAMB1, LAMC2, LAMC3, LARGE1, LARP1B, LCP1, LDLRAD3, LDLRAD4, LEKR1, LHFPL2, LHFPL6, LIMCH1, LINGO2, LMO3, LOXL2, LPAR1, LPAR3, LPP, LRAT, LRGUK, LRMDA, LRP1B, LRP2, LRP8, LRRC28, LRRC4C, LRRC69, LRRC7, LRRC8D, LRRFIP1, LRRIQ1, LRRK1, LRRN2, LSAMP, LTBP1, LTF, LYN, LYPD6, LYPD6B, LYRM4, MACC1, MACROD2, MAGED1, MAGI1, MAGI2, MAK, MAMDC2, MAML2, MAML3, MAMLD1, MAN1A1, MAN2A1, MANBA, MAOB, MAP2, MAP2K6, MAP3K14, MAP3K21, MAP3K5, MAP7D2, MAPK10, MAPK4, MAPRE2, MARK1, MAST4, MATN2, MBD5, MBNL3, MBOAT1, MCC, MCM10, MCM3, MCM6, MCPH1, MCTP2, MCUB, MDFIC, MDGA2, ME1, ME3, MECOM, MED12L, MEGF6, MEIS2, MELK, MET, METTL25, METTL8, MFGE8, MFHAS1, MGLL, MGMT, MGST1, MICAL2, MICAL3, MID1, MIPOL1, MLLT3, MMP16, MMS22L, MND1, MNS1, MOB3B, MOCOS, MOXD1, MPDZ, MPPED2, MRC2, MROH9, MSI2, MSR1, MSRA, MTCL2, MUC16, MX1, MYB, MYBL1, MYBL2, MYBPC1, MYEOV, MYH11, MYLK, MYO16, MYO3A, MYO3B, MYO5B, NAALADL2, NABP1, NALCN, NALF1, NAV1, NAV2, NBEA, NCALD, NCAM1, NCAM2, NCAPG, NCAPG2, NCKAP5, NCMAP, NCOA7, NDC80, NDE1, NDRG1, NDST3, NDUFAF2, NDUFAF6, NEB, NECTIN3, NEDD4, NEGR1, NEIL3, NEK11, NELL2, NEO1, NETO2, NEURL1B, NEXMIF, NFASC, NFIA, NFIB, NHS, NHSL2, NIBAN1, NIPAL1, NIPAL2, NKAIN2, NKAIN3, NLGN1, NLGN4X, NLRC5, NNT, NOL4, NOL4L, NOSTRIN, NOVA1, NPAS2, NPAS3, NPNT, NR3C1, NR3C2, NREP, NRG1, NRG3, NRIP1, NRP1, NRXN1, NRXN3, NSD2, NSMCE2, NT5DC1, NTN1, NTN4, NTRK2, NTRK3, NUF2, NUP210, NUSAP1, NXPH2, OCA2, OLFM2, OMD, OPHN1, OSBP2, OSBPL10, OSBPL6, OSMR, OTUD7A, OXCT1, OXR1, P2RY14, P3H2, PADI2, PAK3, PAK5, PALD1, PALLD, PALM2AKAP2, PAM, PAPLN, PAPPA, PARD3, PARD3B, PARP14, PARP8, PARPBP, PARVA, PATJ, PBK, PBX1, PBX3, PC, PCCA, PCDH11X, PCDH15, PCDH7, PCDH9, PCED1B, PCLAF, PCLO, PCNX2, PCOLCE2, PCSK6, PDE10A, PDE1C, PDE3B, PDE4B, PDE4D, PDE5A, PDE7A, PDE7B, PDE8A, PDE8B, PDE9A, PDGFD, PDZD2, PDZRN3, PFKFB3, PFKP, PGCKA1, PHACTR1, PHACTR2, PHEX, PHTF1, PID1, PIEZO2, PIF1, PIK3C2G, PIP4K2A, PIP5K1B, PITPNC1, PKD2, PKHD1, PKIA, PKP4, PLA2G4C, PLA2R1, PLAGL1, PLCB1, PLCB4, PLCE1, PLCH1, PLCL1, PLCL2, PLCZ1, PLD5, PLEKHA5, PLEKHA7, PLEKHG4B, PLEKHS1, PLPP1, PLSCR1, PLSCR4, PLXDC2, PLXNA2, PNPLA3, PNPT1, POF1B, POLA1, POLQ, PPARA, PPARGC1A, PPARGC1B, PPCDC, PPM1E, PPM1H, PPM1L, PPP1R12B, PPP1R9A, PPP3CA, PRC1, PRDM5, PRELID2, PREX1, PRH1, PRICKLE1, PRICKLE2, PRIM2, PRKACB, PRKAG2, PRKAR1B, PRKCA, PRKCE, PRKD1, PRKDC, PRKG1, PRKN, PRLR, PROM1, PROS1, PRPSAP1, PRR11, PRR16, PRRX1, PRSS51, PRTFDC1, PRUNE2, PSD3, PSMA1, PTCHD1, PTH2R, PTN, PTPRD, PTPRG, PTPRJ, PTPRK, PTPRM, PTPRN2, PTPRT, PTPRZ1, PUDP, PUM3, PUS7, PXDNL, PYGO1, QTMAN, R3HDM1, RAB27A, RABGAP1L, RACGAP1, RAD51AP1, RAD51B, RAD54B, RAD54L, RAI14, RALGAPA2, RALGPS1, RALYL, RANBP17, RAP1GAP2, RAPGEF4, RAPGEF5, RARB, RARRES1, RASAL2, RASEF, RASGEF1B, RASGEF1C, RB1, RBBP8, RBKS, RBL1, RBMS3, RECK, REDIC1, RELL1, RERG, RERGL, RETREG1, RFC3, RFX3, RGS3, RGS6, RHBDL2, RHEX, RHOBTB1, RHOBTB3, RIMS1, RIMS2, RNF144A, RNF150, RNF180, RNF213, RNFT2, RNLS, ROBO1, ROBO2, ROR1, ROR2, RORA, RRM2, RTKN2, RUNX1, RUNX2, RYR2, RYR3, SACS, SAMD12, SAMD4A, SAMD5, SATB2, SCARA3, SCD5, SCFD2, SCLT1, SCLY, SCMH1, SCN2A, SCN3A, SCN8A, SDC2, SDK1, SDK2, SEL1L3, SELENBP1, SEMA3A, SEMA3C, SEMA3E, SEMA5A, SEMA6A, SEMA6D, SEPTIN11, SEPTIN9, SERGEF, SESTD1, SETBP1, SFMBT1, SFMBT2, SFRP1, SFXN5, SGCD, SGCZ, SGK3, SGMS1, SGO1, SH3D19, SH3GL2, SH3GL3, SH3KBP1, SH3PXD2B, SH3RF2, SH3RF3, SHANK2, SHC4, SHISA9, SHLD1, SHOC1, SHROOM4, SIK2, SIMC1, SIPA1L1, SIPA1L3, SKA3, SKAP1, SLC10A7, SLC12A2, SLC12A8, SLC13A3, SLC16A10, SLC16A7, SLC16A9, SLC1A2, SLC1A3, SLC1A4, SLC20A2, SLC22A15, SLC24A3, SLC25A21, SLC25A37, SLC25A48, SLC26A7, SLC28A3, SLC2A13, SLC2A14, SLC2A9, SLC35F1, SLC35F3, SLC39A11, SLC39A8, SLC44A1, SLC44A3, SLC44A5, SLC4A7, SLC52A1, SLC6A11, SLC6A15, SLC7A1, SLC8A1, SLC9A9, SLC9C1, SLCO3A1, SLCO5A1, SLIT2, SLIT3, SMC1B, SMC4, SMOC1, SMOC2, SMYD3, SNAP25, SNCAIP, SNTB1, SNTG2, SNX10, SNX24, SNX29, SORBS1, SORBS2, SORCS1, SORCS2, SORL1, SOX13, SOX5, SOX6, SPAG16, SPARCL1, SPATA13, SPATA6, SPATC1, SPATS2L, SPC25, SPHKAP, SPIDR, SPON2, SPRED2, SPTLC3, SRGAP1, SRGAP2, SRGAP3, SRPK2, SRPX2, SSBP2, SSH2, SSPN, ST3GAL1, ST3GAL3, ST3GAL4, ST3GAL6, ST6GAL1, ST6GAL2, ST6GALNAC2, ST6GALNAC3, ST6GALNAC5, ST8SIA1, ST8SIA6, STAC, STAC2, STAG1, STARD13, STAU2, STIL, STK33, STK39, STOX2, STRIP2, STS, STX8, STXBP5, STXBP5L, STYK1, SUGCT, SULF2, SUMF1, SUPT3H, SUSD4, SV2B, SVIL, SYBU, SYCP2, SYK, SYN3, SYNE2, SYT1, SYT12, SYT2, SYTL2, SYTL4, TACC1, TACC3, TACR1, TAFA5, TANC2, TANK, TASOR2, TBC1D16, TBC1D31, TBC1D32, TBC1D4, TBC1D5, TC2N, TCF12, TCF7L1, TEAD4, TENM3, TEX15, TEX9, TFCP2L1, TFPI, TGFA, TGFB2, TGFBR3, THRB, THSD4, THSD7A, THSD7B, TIAM1, TIAM2, TIMP3, TLL1, TLN2, TMC7, TMCC1, TMEM108, TMEM117, TMEM120B, TMEM163, TMEM178B, TMEM182, TMEM232, TMEM38A, TMEM38B, TMEM44, TMEM45A, TMTC1, TMTC2, TNC, TNFAIP8, TNIK, TNS1, TNS3, TOX, TP73, TPD52L1, TPM1, TPRG1, TPX2, TRABD2B, TRAF3, TRAPPC9, TRDN, TRERF1, TRIM22, TRIM5, TRIO, TRMT11, TRMT9B, TROAP, TRPC1, TRPM8, TRPS1, TSHR, TSHZ2, TSPAN5, TSPAN9, TTC28, TTC39C, TTC7B, TTLL7, TTPA, TUSC3, UACA, UBE2E2, UBE3D, UGT8, UHRF1, ULK4, UMAD1, UNC5C, UPP2, UTRN, VASH2, VAV2, VAV3, VEGFA, VEPH1, VOPP1, VPS13C, VSNL1, VTCN1, WDPCP, WDR76, WDR93, WIPF1, WLS, WNK2, WNT5B, WNT9A, WWOX, XAF1, XDH, XKR4, XRCC2, XRCC4, XYLT1, ZBTB20, ZBTB7C, ZC3H12C, ZC4H2, ZCCHC7, ZDHHC14, ZFHX3, ZFPM2, ZFYVE28, ZG16B, ZGRF1, ZHX2, ZHX3, ZNF117, ZNF367, ZNF385B, ZNF385D, ZNF407, ZNF438, ZNF462, ZNF521, ZNF695, ZNF704, ZNF730, ZNF827, ZNF83, ZNRF3, ZRANB3, ZSCAN5A

Column: 13073_2026_1643_MOESM1_ESM.xlsx-Table_S5-Unnamed_6
Genes (1175): A2ML1, AAK1, AARD, ABCA1, ABCA5, ABHD17B, ABHD3, ABI1, ABL2, ABRACL, ABTB2, ABTB3, ACBD3, ACER2, ACSL1, ACSL3, ACTB, ACTG1, ACTN1, ACTN4, ACTR3, ACVR1, ACVR2A, ADAM12, ADAM9, ADAMTS1, ADAMTS20, ADAMTS9, ADM, AFAP1, AFDN, AGAP1, AGFG1, AHNAK, AHNAK2, AHR, AK4, AKAP12, AKAP13, AKT3, ALCAM, ALDH1A3, AMD1, AMPD3, ANGPTL4, ANK2, ANKH, ANKMY2, ANKRD12, ANKRD28, ANKRD33B, ANKRD36C, ANKRD37, ANLN, ANXA1, ANXA2, ANXA3, AOPEP, AP1S3, AP3S1, APAF1, APP, ARFGEF3, ARHGAP11A, ARHGAP19, ARHGAP21, ARHGAP26, ARHGAP28, ARHGAP29, ARHGAP32, ARHGAP42, ARHGAP44, ARHGEF10, ARHGEF28, ARHGEF38, ARID4A, ARID4B, ARID5B, ARL13B, ARL4A, ARL4C, ARL6IP1, ARL8B, ARLN, ARRDC3, ART3, ASAP1, ATF3, ATL2, ATOSA, ATP1A1, ATP1B1, ATP2C2, ATP5F1E, ATP5MC3, ATP5MG, ATP5MJ, ATP6V1B2, ATP6V1C1, ATP6V1H, ATP8B1, ATXN1, AXIN2, AZIN1, B2M, B4GALNT3, BACE2, BACH2, BAG3, BAMBI, BARD1, BARX2, BASP1, BCAR3, BCL6, BET1, BHLHE40, BHLHE41, BIRC3, BMAL1, BMP6, BNIP3, BNIP3L, BRIX1, BRWD3, BTG1, C10orf90, C1GALT1, C1orf198, C1orf21, C3orf52, C5orf46, CA2, CA8, CA9, CABLES1, CACHD1, CACYBP, CALD1, CALM1, CALM2, CALML5, CALR, CAMK1D, CAMK2D, CAPN2, CARS1, CAST, CASZ1, CAV1, CAVIN1, CBLB, CCBE1, CCDC186, CCDC28A, CCDC59, CCDC6, CCN1, CCN2, CCNB1, CCNG2, CCNH, CCNY, CD109, CD24, CD44, CD47, CD55, CD83, CDC20, CDC42EP3, CDC42EP4, CDCA2, CDCA8, CDH1, CDH13, CDK1, CDK17, CDK19, CDK6, CDK7, CDKN1A, CEBPB, CEBPD, CELF2, CELSR1, CEMIP2, CENPE, CENPF, CFAP96, CFL1, CGN, CHCHD2, CHD2, CHI3L1, CHKA, CHMP2B, CHORDC1, CHPT1, CHRM3, CHST9, CHSY1, CITED2, CITED4, CKS2, CLDN1, CLDN3, CLDN4, CLIC4, CLIP1, CLIP2, CLIP4, CLK1, CLMN, CLSTN2, CLU, CMIP, CMTM6, CMYA5, CNKSR3, CNN3, CNNM2, COBL, COL12A1, COL23A1, COL6A1, COL6A2, COPA, COPB2, CORO1C, COTL1, COX6C, COX7C, COXFA4, CPA4, CPEB2, CPEB3, CPEB4, CRABP1, CRACDL, CREB5, CREBRF, CRIM1, CRISPLD1, CRISPLD2, CRY1, CRYAB, CRYBG3, CSF2RA, CSGALNACT1, CSRP1, CSTB, CTBP2, CTIF, CTNNAL1, CTNNB1, CTR9, CXADR, CXCL8, CXCR4, CYLD, CYP51A1, CYTH3, DAAM1, DAPK1, DAPK2, DAPK3, DBF4, DBI, DCLK2, DDIT3, DDIT4, DDX21, DENND4A, DENND5A, DHDH, DIAPH3, DIP2B, DIP2C, DIPK2A, DLC1, DNAH11, DNAJA1, DNAJA4, DNAJB1, DNAJB4, DNAJB6, DNAJB9, DNAJC3, DNER, DOCK4, DOCK5, DOCK7, DOCK9, DPF3, DPYD, DPYSL3, DRAM1, DSC2, DSC3, DSG3, DSP, DST, DTNA, DUSP10, DUSP16, DYNC2H1, DYNLL1, DYRK1A, ECE1, ECT2, EDN1, EEF1A1, EEF1B2, EEF1G, EEF2, EEPD1, EFNA1, EFNA5, EFNB2, EFR3B, EGFR, EGLN1, EGLN3, EGR1, EHF, EIF1, EIF2AK3, EIF4A3, ELF1, ELF3, ELL2, ELOVL5, ELOVL7, EMP1, EN1, ENAH, ENC1, ENO1, ENO2, ENTREP1, EPAS1, EPB41L2, EPB41L4B, EPB41L5, EPHA4, EPS8, ERO1A, ERO1B, ERRFI1, ESYT2, ETS1, EXPH5, EXT1, EZR, F3, FAM107B, FAM110B, FAM117A, FAM120AOS, FAM13A, FAM162A, FAM219A, FAM3C, FARP1, FAS, FAT1, FAU, FBN2, FBXL2, FBXO32, FBXO33, FBXW7, FDFT1, FDPS, FEM1C, FERMT2, FGD6, FGF13, FGFR2, FHIP1A, FHL2, FIGN, FKBP4, FLNA, FLNB, FLVCR2, FMNL2, FMO2, FN1, FNBP1, FNBP1L, FNDC3B, FNIP1, FNIP2, FOS, FOSL2, FOXC1, FOXO1, FTH1, FTL, FXR1, FYN, FZD8, G2E3, GAB1, GAB2, GABBR2, GADD45A, GADD45B, GADD45G, GALM, GALNT17, GALNT7, GAPDH, GAREM1, GAS2L3, GATA3, GATA6, GBE1, GBP2, GCNT1, GEM, GFOD1, GFPT1, GHR, GLIS3, GLS, GLUD1, GLUL, GMCL1, GNAI1, GNAS, GNG12, GNG2, GOLGA4, GOLGA8A, GOLGB1, GPAT3, GPCPD1, GPI, GPNMB, GPR137B, GPRC5A, GRB10, GRHL1, GRIN2A, GSDMC, GSN, GULP1, H1-0, H1-10, H1-2, H1-3, H1-4, H2AC6, H2AJ, H2AZ1, H3-3A, H3-3B, H4C3, HBP1, HDAC9, HERC3, HERC5, HERPUD1, HES1, HIF1A, HILPDA, HIP1R, HIVEP2, HK2, HMGB1, HMGB2, HMGCR, HMGCS1, HYCC1, ICAM1, ID1, ID2, ID3, ID4, IDI1, IER2, IER3, IER5, IER5L, IFFO2, IFI16, IFIH1, IFNGR1, IFNGR2, IFRD1, IGF1R, IGF2BP2, IGFBP3, IKZF2, IL15, IL17RB, IL17RE, IL1RAP, IL6R, IL6ST, INHBA, INPP4B, INSIG1, INSIG2, IPMK, IQCJ-SCHIP1, IQGAP3, IRF1, IRF2BP2, IRF6, IRS2, ITGA2, ITGA5, ITGAV, ITGB1, ITGB8, ITGBL1, JAG1, JAK1, JARID2, JPH2, JUN, JUNB, JUND, KAT6B, KCNK1, KCNMA1, KCNQ3, KCTD16, KCTD9, KDM3A, KDM5B, KDM6A, KDM7A, KDR, KHDRBS3, KIAA1217, KIF13A, KIF20A, KIF23, KIF26B, KITLG, KLF10, KLF4, KLF5, KLF6, KLHL24, KLHL28, KMT2C, KMT2E, KRT10, KRT14, KRT15, KRT18, KRT19, KRT23, KRT7, KRT8, KRT80, KRT81, KYNU, L3MBTL4, LAMB3, LAMC1, LAMC2, LAMP2, LARGE1, LATS2, LBH, LBR, LCP1, LDHA, LDLR, LGALS3, LGR4, LHFPL2, LHFPL6, LIFR, LIMA1, LIMCH1, LIMS1, LIPH, LITAF, LMBRD1, LMCD1, LMNA, LNX1, LOXL2, LPCAT1, LPGAT1, LPIN1, LPIN2, LPP, LRCH1, LRIG1, LRMDA, LRP2, LRRC1, LRRFIP2, LSAMP, LSMEM1, LSS, LURAP1L, LYN, LYST, MACC1, MACF1, MAGI1, MAL2, MALT1, MAML2, MAN1C1, MANBA, MAP1B, MAP1LC3B, MAP2, MAP3K1, MAP3K13, MAP3K8, MAP3K9, MAPRE2, MARCKS, MBNL2, MBOAT1, MBOAT2, MCF2L, MCL1, MCM3, MED13L, MEF2A, MERTK, MEST, MET, METTL17, MFAP3L, MGAM2, MGAT5, MGP, MICAL3, MIF, MINDY2, MIS18BP1, MITF, MKI67, MLF1, MLLT3, MOB4, MOK, MORF4L2, MPP7, MRPL51, MRTFA, MSMO1, MSN, MUC1, MXD1, MXI1, MYC, MYH9, MYL12A, MYL12B, MYL6, MYLIP, MYO10, MYO1E, MYO5A, MYO5B, MYO6, MYOF, NACA, NAMPT, NAV2, NCAPG, NCEH1, NCKAP5, NCOA3, NCOA7, NDRG1, NDRG4, NDUFA1, NDUFA13, NDUFB4, NDUFC1, NEBL, NEDD4, NEDD4L, NEDD9, NEK7, NET1, NFAT5, NFATC2, NFIL3, NFKB1, NFKBIA, NFKBIZ, NFYA, NHSL1, NIBAN1, NOCT, NOS1AP, NPAS2, NPM1, NPR3, NR1D2, NR2F1, NR2F2, NR3C2, NR4A1, NR4A2, NRIP1, NRP1, NT5DC3, NUAK1, NUAK2, NUCLEOLIN, NUPR1, OAT, OAZ1, OCLN, OGFRL1, OPHN1, OPTN, OSBPL10, OSBPL9, OSGIN2, OXCT1, P3H2, P4HA1, P4HA3, PAG1, PAM, PAPOLG, PAPSS1, PAPSS2, PAWR, PCLO, PCMTD1, PCSK5, PCSK6, PDCD4, PDE10A, PDE4B, PDE4D, PDE7B, PDGFC, PDIA3, PDIA4, PDIA6, PDK1, PDK3, PDK4, PDLIM3, PDLIM5, PDP1, PEG10, PELI1, PER1, PERP, PFKFB3, PFKFB4, PFKP, PGAM1, PGAP1, PGBD5, PGK1, PGM2L1, PGM3, PHLDA1, PHLDB2, PHLPP1, PIAS2, PID1, PIM1, PJA2, PKP2, PLA2G4A, PLAAT3, PLCG2, PLCL1, PLD1, PLEKHA2, PLEKHF2, PLEKHG1, PLEKHH2, PLIN2, PLK2, PLOD2, PLS3, PMAIP1, PMP22, PNPLA8, PNRC1, POLR2A, POTEF, PPAT, PPFIA4, PPFIBP1, PPFIBP2, PPM1D, PPP1CB, PPP1R14B, PPP1R14C, PPP1R15A, PPP1R2, PPP1R3B, PPP2CB, PPP2R5A, PPTC7, PRAG1, PRC1, PRDX1, PRELID2, PRICKLE1, PRKAA2, PRKAG2, PRKAR2B, PRKCA, PRKCH, PRLR, PROM1, PROS1, PRR16, PRRG4, PRUNE2, PSMA7, PSME4, PSTPIP2, PTMA, PTPN13, PTPN14, PTPRD, PTPRJ, PTPRR, PTTG1IP, PXDC1, PXK, PYGB, QKI, RAB11A, RAB11FIP1, RAB1A, RAB8B, RACK1, RAD21, RAI14, RALGPS2, RAP1B, RAPGEF2, RAPGEF5, RARRES1, RASA2, RASAL2, RASEF, RASGEF1B, RASSF3, RASSF5, RASSF8, RB1CC1, RBM8A, RBMS2, RBPMS, RELB, REPS1, REPS2, RFTN1, RGCC, RGS2, RGS6, RGS7, RHOB, RHOQ, RHPN2, RIC3, RIOK3, RIPK2, RIPK4, RLF, RND3, RNF144B, RNF145, RNF150, RNF152, RNF19A, RNF220, RNF24, RNMT, ROR2, RORA, RRAGC, RRAGD, RREB1, RTN4, RUNX1, RUSC2, RYBP, RYR2, S100A10, S100A11, S100A16, S100A6, S100P, SACK1B, SACK1D, SAMD4A, SAMTOR, SASH1, SAT1, SCARB1, SCD, SCGB2A2, SDC2, SDC4, SDCBP, SEC23A, SEC24A, SEC24D, SEC31A, SEC61G, SELENOP, SEMA3D, SEMA4B, SEMA6A, SERAC1, SERF2, SERINC1, SERINC5, SERPINB5, SERPINB9, SERPINE1, SERPINE2, SERPINH1, SERTAD2, SESN2, SESTD1, SETBP1, SF3B6, SFMBT2, SGIP1, SGK1, SGMS2, SH3BP4, SH3BP5, SH3GL2, SH3PXD2A, SH3RF3, SHB, SHROOM3, SIK3, SIPA1L2, SIRT1, SLC12A2, SLC15A1, SLC16A1, SLC19A2, SLC20A1, SLC20A2, SLC22A23, SLC24A3, SLC25A25, SLC25A33, SLC25A37, SLC28A1, SLC2A1, SLC2A13, SLC2A14, SLC2A3, SLC35F3, SLC38A2, SLC44A2, SLC45A4, SLC5A3, SLC6A14, SLC7A11, SLC7A5, SLC9A7, SLU7, SMAD3, SMAD7, SMOC2, SMS, SMURF1, SMURF2, SNIP1, SNX25, SNX9, SOAT1, SOD2, SORBS1, SORL1, SORT1, SOX4, SOX6, SOX9, SP4, SPAG9, SPATA13, SPIRE1, SPNS2, SPPL3, SPTBN1, SQLE, SQSTM1, SREBF2, SRP14, SSBP2, ST3GAL6, ST6GAL1, ST6GALNAC5, ST8SIA6, STAT3, STC2, STK10, STK17A, STK17B, STK3, STK38L, STOM, STXBP6, SUB1, SVIL, SYNE2, SYNJ2, SYNM, SYNPO2, SYTL2, TAB3, TACC1, TACSTD2, TAF7, TANC2, TAOK3, TARS1, TBC1D12, TBC1D8, TBC1D9, TBL1XR1, TBX3, TCEAL9, TCF7L1, TCF7L2, TCIM, TDRP, TEC, TENT5A, TERF2IP, TES, TESK2, TET1, TFRC, TGFB2, TGFBI, TGFBR1, TGFBR2, THBS1, THSD7A, TIMP2, TIMP3, TIPARP, TLE1, TLE4, TLR2, TM4SF1, TMA7, TMC7, TMEM123, TMEM131L, TMEM135, TMEM178B, TMEM258, TMEM263, TMEM41B, TMEM45A, TMEM51, TMEM87A, TMF1, TMPRSS2, TMSB10, TMSB4X, TMTC2, TNF, TNFAIP3, TNFAIP8, TNFRSF10B, TNFRSF10D, TNFRSF11A, TNIP1, TOM1L2, TOP1, TOP2A, TP53BP2, TPD52, TPM1, TPM4, TPT1, TPX2, TRIB1, TRIM2, TRIO, TRPM6, TRPM8, TSC22D2, TSPAN13, TSPAN5, TTK, TUBA1A, TUBB4B, TUFT1, TXN, UAP1, UBA52, UBASH3B, UBB, UBC, UBE2B, UBE2C, UBE2H, UBL3, UGCG, UGDH, UGP2, UNC13D, UPP1, UQCC6, UQCR10, UQCRB, USP25, USP43, USP53, USP54, USPL1, UST, UTRN, VAPA, VAV3, VCL, VEGFA, VEGFC, VGLL4, VIM, VOPP1, VPS37B, VTCN1, WAC, WDFY2, WDR45B, WEE1, WSB1, WWC2, WWTR1, YARS1, YPEL1, YPEL2, ZBTB10, ZFAND2A, ZFAND5, ZFAT, ZFHX3, ZFP36L1, ZFP36L2, ZFYVE1, ZMIZ1, ZMYND8, ZNF114, ZNF165, ZNF292, ZNF532, ZNF608, ZNF644, ZNF654, ZNF670, ZNF844, ZNRF2
